Paper: PMC12570740
Source: Rummagene, which extracts columns of genes from supplementary tables. Genes are given as human symbols even where the study used another organism, and not in the table's order.

Column: 13287_2025_4700_MOESM1_ESM.docx-0-Antigen
Genes (10): KIT MCM2 OTX2 PAX6 RAX RCVRN SOX1 SOX9 TNFRSF1B VSX2

Column: 13287_2025_4700_MOESM1_ESM.docx-1-Gene_amplified
Genes (6): DNMT3B GAPDH GDF3 NANOG POU5F1 SOX2
